Source: Rummagene, which extracts columns of genes from supplementary tables. Genes are given as human symbols even where the study used another organism, and not in the table's order.

Genes (38): ABCC8 ADAMTS3 AGTPBP1 AKR1D1 ANGPT4 APCDD1 ARID5B CERS6 CNDP1 COL12A1 COL4A1 COL4A2 CPN2 EDN2 FGFR2 GAS6 GLUL GPT2 GRIA2 KCNK2 LRP2 MAFB MET MMP28 NHSL1 NIBAN1 PALM PDZRN3 PLPPR1 SAMD11 SYNPO2 TENM2 TENM3 TGFB2 THBS2 TRIL WT1 ZP1
Column: animals-11-02706.nxml--Gene_Name
Caption: 50 upregulated genes in FF and RF hens are listed in Table 3 and **Table 4**  Top 50 upregulated differentially expressed genes in RF hens, including the Ensembl gene ID, gene name, log2(FC) and FDR, and average normalized read counts for FF and RF groups are indicated for each gene-COL4A1PDZRN3COL12A1GLULLRP2ANGPT4MAFBCOL4A2GPT2TENM3GRIA2SAMD11APCDD1ABCC8NOVGAS6CNDP1THBS2ADAMTS3ZP1EDN2PALMKCNK2FAM129AAGTPBP1TENM2SYNPO2METTGFB2CPN2MMP28PLPPR1TRILARID5BNHSL1WT1CERS6FGFR2AKR1D1

Paper: PMC8472788
